Gene lists read by software from the paper's tables and supplementary files (Rummagene). Names were converted to human gene symbols, whatever the organism studied; row order is not kept.

Genes (142): AGPAT5, ANO10, ANXA2, ATAD3B, ATP13A1, ATP2A2, ATP5MK, ATP6V0D1, ATP6V1A, ATP6V1F, ATP6V1G1, BCAP31, BCLAF1, CHCHD2, CHCHD3, CHP1, CISD1, CLPTM1, COMTD1, COX20, COX5B, CYB5R1, CYC1, CYP51A1, DDX18, DERL1, DHCR24, DHX30, DNAJB12, DNTTIP2, EMC2, ERG28, ERLIN2, FBL, FDFT1, GALNT2, GALNT7, GP1BB, GPHRB, GTPBP4, H1-2, H1-5, H2BC15, H3C1, H3C15, H4C1, HIGD1A, HMGB3, HS2ST1, IER3IP1, KDELR2, KRTCAP2, LBR, LMAN2, MARCHF5, MBOAT7, MCU, MDC1, MESD, MGST2, MGST3, MPDU1, MPV17L2, MSI2, MT-CO2, MT-ND1, MT-ND4, MT-ND5, MTCH1, MTCH2, MTX2, NAPA, NDUFA2, NDUFA5, NDUFA9, NDUFB3, NDUFB4, NDUFB5, NDUFB6, NDUFB9, NDUFS1, NDUFV1, NIPBL, NNT, NOP56, NUP210, OCIAD1, OXA1L, PHB1, PHB2, PRKCB, PTDSS1, RMDN3, RPL9, RPS21, RPSA, SFXN1, SLC25A1, SLC25A11, SLC25A12, SLC25A13, SLC25A21, SLC35B2, SMARCA5, SNAP29, SPCS3, STX17, SURF1, SURF4, TECR, TFCP2, TGFB1, TIMM22, TIMM50, TIMM8B, TIMMDC1, TM9SF2, TM9SF4, TMCO1, TMEM43, TMX2, TOMM20, TOMM22, TOMM40, TOMM5, TOMM6, TOMM7, TOR1AIP2, UQCR10, UQCRB, UQCRC1, UQCRC2, UQCRH, UQCRQ, UTP14A, VDAC1, VDAC3, VMA22, VTI1A, WDR3, YME1L1, ZMPSTE24
Column: 13046_2018_843_MOESM7_ESM.xlsx-Dataset_Curcu-UpReg_Proteins-Name_of_dataset_Curcu-UpReg_Proteins; 13046_2018_843_MOESM7_ESM.xlsx-Dataset_Curcu-UpReg_Proteins-Unnamed_3; 13046_2018_843_MOESM3_ESM.xlsx-Curcu-UpRegProteins-Gene_Name
Caption: GO enrichment analysis is provided in Additional file 6: Table S3 and Additional file **7**  Table S4. UpReg Proteins_FunRichGOterms. (XLSX 35 kb)

Genes (1958): AAAS, AARS1, AARS2, ABCB10, ABCB6, ABCB7, ABCE1, ABCF1, ABCF2, ABHD10, ABHD11, ABHD16A, ABHD5, ACAA1, ACAA2, ACACA, ACAD9, ACADM, ACADS, ACADSB, ACADVL, ACAT1, ACAT2, ACBD3, ACIN1, ACLY, ACO2, ACOT13, ACOT8, ACOT9, ACOX1, ACP1, ACSF3, ACSL3, ACSL4, ACTB, ACTG1, ACTL6A, ACTN4, ACTR1B, ADAM10, ADPGK, ADRM1, ADSS2, AFG3L2, AGK, AGPAT1, AGPAT5, AGPS, AGTRAP, AHCTF1, AHCY, AHNAK, AHSA1, AIFM1, AIFM2, AIMP1, AK2, AK3, AK4, AKAP1, AKAP12, AKAP8, AKAP8L, AKR1C2, AKR7A2, ALB, ALDH18A1, ALDH1A2, ALDH1B1, ALDH2, ALDH4A1, ALDH5A1, ALDH9A1, ALDOA, ALDOC, ALG11, ALG5, ALG9, ALYREF, ANAPC7, ANO10, ANP32A, ANP32B, ANXA1, ANXA11, ANXA2, ANXA3, ANXA4, ANXA5, AP1B1, AP2A1, AP2B1, AP2M1, API5, APMAP, APOBEC3C, APOC1, APOC3, APOO, APOOL, APRT, AQR, ARCN1, ARF1, ARF4, ARG2, ARGLU1, ARHGDIA, ARHGEF2, ARID1A, ARID3A, ARL6IP5, ARL8B, ARMC1, ARMC10, ARMC8, ARPC3, ASAH1, ASH2L, ASNS, ASPH, ATAD3A, ATAD3B, ATIC, ATL2, ATL3, ATP11C, ATP13A1, ATP1A1, ATP1B3, ATP2A2, ATP2A3, ATP5F1A, ATP5F1B, ATP5F1C, ATP5F1D, ATP5IF1, ATP5MC1, ATP5ME, ATP5MF, ATP5MG, ATP5MK, ATP5PB, ATP5PD, ATP5PF, ATP5PO, ATP6AP1, ATP6AP2, ATP6V0C, ATP6V0D1, ATP6V1A, ATP6V1B2, ATP6V1E1, ATP6V1F, ATP6V1G1, ATP6V1H, AUP1, AURKB, B2M, B3GAT3, B4GAT1, BAG2, BANF1, BAX, BCAP31, BCAS2, BCAT2, BCKDK, BCL2L1, BCL2L13, BCLAF1, BCS1L, BID, BLMH, BLVRB, BOLA3, BRD2, BRD4, BRI3BP, BSG, BST2, BTF3, BUB3, BUD31, BYSL, C19orf25, C1QBP, C2CD2L, C8orf82, CACYBP, CAD, CALM2, CALR, CALU, CAND1, CANX, CAP1, CAPN1, CAPNS1, CAPRIN1, CAPZB, CAT, CBX3, CBX5, CBX8, CCAR1, CCAR2, CCDC124, CCDC47, CCDC51, CCM2L, CCNK, CCT2, CCT3, CCT4, CCT5, CCT6A, CCT7, CCT8, CD2BP2, CD59, CD81, CDC37, CDC40, CDC42, CDC5L, CDC73, CDK1, CDK11B, CDK12, CDK2AP1, CDK5RAP3, CDK9, CDKAL1, CEBPZ, CELF1, CENPF, CEPT1, CERS2, CETN2, CFL1, CHAF1A, CHAF1B, CHAMP1, CHCHD2, CHCHD3, CHCHD4, CHD4, CHERP, CHORDC1, CHP1, CHPT1, CHTOP, CIRBP, CISD1, CISD2, CIT, CKAP5, CKB, CLCC1, CLCN7, CLIC1, CLINT1, CLNS1A, CLPB, CLPP, CLPTM1, CLPTM1L, CLPX, CLTA, CLTC, CMAS, CMC1, CNBP, CNIH4, CNP, CNPY3, COA3, COA6, COIL, COLGALT1, COMT, COMTD1, COPA, COPB1, COPB2, COPE, COPG1, COQ3, COQ8A, COQ9, COX17, COX20, COX4I1, COX5A, COX5B, COX6B1, COX6C, COXFA4, CPD, CPNE1, CPNE3, CPOX, CPSF1, CPSF2, CPSF3, CPSF4, CPSF6, CPSF7, CPT1A, CPT2, CREG1, CRKL, CRNKL1, CRTAP, CRYZ, CS, CSE1L, CSNK1A1, CSNK2A1, CSNK2A2, CSNK2B, CSTB, CSTF1, CSTF2, CSTF3, CTNNBL1, CTR9, CTSA, CTSB, CTSC, CTSD, CTSH, CTSL, CTTN, CUTA, CWC22, CYB5B, CYB5R1, CYB5R3, CYC1, CYCS, CYP51A1, DAD1, DAP3, DARS1, DARS2, DAZAP1, DBN1, DBT, DCAKD, DCTPP1, DCXR, DDB1, DDOST, DDRGK1, DDX1, DDX17, DDX18, DDX19A, DDX21, DDX23, DDX24, DDX39A, DDX39B, DDX3X, DDX46, DDX47, DDX5, DDX50, DDX51, DDX6, DECR1, DEK, DERL1, DHCR24, DHCR7, DHODH, DHRS1, DHRS4, DHRS7, DHRS7B, DHX15, DHX30, DHX9, DIABLO, DIAPH1, DIDO1, DKC1, DLAT, DLD, DLST, DMAC2L, DNAJA1, DNAJA2, DNAJA3, DNAJB1, DNAJB11, DNAJB12, DNAJC1, DNAJC10, DNAJC17, DNAJC19, DNAJC7, DNAJC8, DNASE2, DNTTIP2, DPF2, DPM1, DPM3, DPP7, DPY30, DRAP1, DRG1, DTYMK, DUT, DYNC1H1, EARS2, EBP, ECH1, ECHS1, ECI1, ECI2, ECM1, EDC4, EED, EEF1A1, EEF1B2, EEF1D, EEF1G, EEF2, EFTUD2, EHHADH, EIF1, EIF2AK2, EIF2B4, EIF2S1, EIF2S2, EIF2S3, EIF3A, EIF3C, EIF3F, EIF3I, EIF3L, EIF3M, EIF4A1, EIF4A3, EIF4G1, EIF5A, EIF5B, EIF6, ELAVL1, ELOB, ELOVL1, EMC1, EMC2, EMC3, EMC7, EMC8, EMD, EMG1, ENDOG, ENO1, EP400, EPB41L2, EPCAM, EPHX1, EPHX2, EPPK1, EPRS1, ERAL1, ERAP1, ERG28, ERH, ERLEC1, ERLIN1, ERLIN2, ERMP1, ERO1A, ERP29, ERP44, ESYT1, ESYT2, ETF1, ETFA, ETFB, ETHE1, EWSR1, EXOSC1, EXOSC10, EXOSC2, EXOSC3, EXOSC4, EXOSC5, EXOSC6, EXOSC7, EXOSC8, EXOSC9, EZR, F11R, FADS1, FADS3, FAF2, FAH, FAHD1, FAHD2A, FAM162A, FAM20B, FAM3C, FANCI, FARSA, FARSB, FASN, FASTKD2, FASTKD4, FASTKD5, FBL, FDFT1, FDX1, FDXR, FECH, FEN1, FERMT3, FH, FIP1L1, FIS1, FKBP1A, FKBP2, FKBP3, FKBP4, FLAD1, FLNA, FLNB, FLNC, FLOT1, FN3K, FRG1, FUBP1, FUBP3, FUNDC2, FUS, FXN, FXR1, G3BP1, G3BP2, G6PD, GADD45GIP1, GALNT2, GALNT5, GALNT7, GANAB, GAPDH, GAR1, GART, GATA1, GATAD2A, GATB, GATD3, GCAT, GCDH, GCN1, GCSH, GDI2, GEMIN5, GET3, GFM1, GFM2, GFPT1, GGH, GID8, GLB1, GLG1, GLMP, GLO1, GLRX3, GLRX5, GLS, GLUD1, GLYR1, GMPS, GNA14, GNAI3, GNB1, GNB2, GNG5, GNPAT, GNS, GOLGA2, GOLGB1, GOLIM4, GOLPH3, GORASP2, GOSR1, GOT1, GOT2, GP1BB, GPAA1, GPAT3, GPHRB, GPI, GRHPR, GRPEL1, GRSF1, GSR, GSTK1, GSTO1, GSTP1, GTF2H1, GTF2H4, GTF2I, GTF3C1, GTF3C4, GTPBP10, GTPBP3, GTPBP4, GUF1, GUK1, GUSB, H1-10, H1-2, H1-5, H2AC18, H2AX, H2AZ2, H2BC15, H3-3B, H3C1, H3C15, H4C1, HACD3, HACL1, HACL2, HADH, HADHA, HADHB, HARS2, HAX1, HBA1, HBE1, HBG1, HBG2, HBZ, HCCS, HCFC1, HDAC1, HDAC7, HDGFL2, HDHD5, HDLBP, HEATR1, HEMGN, HEXA, HEXB, HIBADH, HIBCH, HIC2, HIGD1A, HIGD2A, HINT1, HINT2, HK1, HK2, HM13, HMBS, HMG20A, HMGB1, HMGB2, HMGB3, HMGCL, HMGN1, HMGN2, HMOX2, HNRNPA0, HNRNPA1, HNRNPA2B1, HNRNPA3, HNRNPAB, HNRNPC, HNRNPD, HNRNPDL, HNRNPF, HNRNPH1, HNRNPH2, HNRNPH3, HNRNPK, HNRNPL, HNRNPLL, HNRNPM, HNRNPR, HNRNPU, HNRNPUL1, HNRNPUL2, HPCAL1, HPRT1, HRC, HS2ST1, HSD17B10, HSD17B11, HSD17B12, HSD17B4, HSD17B7, HSD17B8, HSDL1, HSDL2, HSP90AA1, HSP90AB1, HSP90B1, HSPA4, HSPA5, HSPA8, HSPA9, HSPB1, HSPD1, HSPE1, HSPH1, HTATIP2, HTRA2, HYOU1, IARS1, IARS2, IBA57, ICAM2, IDH1, IDH2, IDH3A, IDH3B, IDH3G, IER3IP1, IFI30, IFITM1, IGF2BP1, IGF2BP2, IGF2BP3, IGF2R, IK, ILF2, ILF3, IMMT, IMPDH2, INTS10, INTS13, INTS14, INTS3, IPO5, IPO7, IPO9, IQGAP1, ISOC1, ISOC2, ITGA5, ITGB1, JAGN1, KARS1, KDELR2, KDM5B, KDSR, KGD4, KHDRBS1, KHSRP, KIF22, KIFC1, KPNA2, KPNA3, KPNA4, KPNB1, KRT1, KRT10, KRT18, KRT19, KRT2, KRT8, KRT9, KRTCAP2, KTN1, L2HGDH, LAMP1, LAMTOR1, LAMTOR2, LAMTOR3, LAMTOR5, LAP3, LARP1, LARP4, LARS2, LBR, LCLAT1, LCP1, LDAH, LDHA, LDHB, LDLR, LETM1, LGALS1, LIG3, LIMK2, LMAN1, LMAN2, LMAN2L, LMBRD1, LMNA, LMNB1, LNPEP, LONP1, LPCAT1, LRPPRC, LRRC47, LRRC59, LSG1, LSM2, LSM3, LSM4, LSM6, LSM7, LSM8, LSR, LSS, LUC7L2, LUC7L3, LYPLA1, LYPLAL1, LYRM7, M6PR, MACROD1, MAD1L1, MAGOH, MAGT1, MALSU1, MAN1B1, MAN2B1, MANF, MAP4, MAPK1, MARCHF5, MARCKSL1, MATR3, MAVS, MAZ, MBD3, MBOAT7, MCAT, MCCC1, MCCC2, MCFD2, MCM2, MCM3, MCM4, MCM5, MCM6, MCM7, MCU, MDC1, MDH1, MDH2, MDN1, ME2, MECR, MED1, MED23, MED25, MEN1, MESD, METAP2, METTL15, MFF, MFN2, MGME1, MGRN1, MGST2, MGST3, MIA2, MIA3, MICOS10, MICOS13, MIF, MINPP1, MIPEP, MIX23, MKI67, MLEC, MMAB, MMGT1, MMUT, MOGS, MPC1, MPC2, MPDU1, MPG, MPP1, MPST, MPV17, MPV17L2, MRE11, MRM1, MRM3, MRPL1, MRPL10, MRPL11, MRPL13, MRPL14, MRPL15, MRPL16, MRPL18, MRPL19, MRPL2, MRPL21, MRPL22, MRPL23, MRPL24, MRPL27, MRPL3, MRPL30, MRPL32, MRPL37, MRPL38, MRPL39, MRPL4, MRPL40, MRPL41, MRPL43, MRPL44, MRPL45, MRPL46, MRPL47, MRPL49, MRPL50, MRPL53, MRPL54, MRPL55, MRPL58, MRPL9, MRPS16, MRPS18A, MRPS18B, MRPS18C, MRPS2, MRPS21, MRPS22, MRPS23, MRPS25, MRPS26, MRPS27, MRPS28, MRPS30, MRPS31, MRPS34, MRPS35, MRPS5, MRPS6, MRPS7, MRPS9, MRRF, MSH2, MSH6, MSI2, MSMO1, MSN, MT-ATP6, MT-ATP8, MT-CO2, MT-ND1, MT-ND2, MT-ND4, MT-ND5, MTA1, MTA2, MTCH1, MTCH2, MTDH, MTG2, MTHFD1, MTHFD1L, MTHFD2, MTIF2, MTPAP, MTPN, MTREX, MTX1, MTX2, MYBBP1A, MYCBP, MYDGF, MYL4, MYL6, NABP2, NACA, NADK2, NAGA, NAP1L1, NAP1L4, NAPA, NAPG, NARS2, NASP, NAT10, NAXE, NBAS, NCBP1, NCBP2, NCLN, NCOA5, NCSTN, NDC1, NDUFA10, NDUFA11, NDUFA12, NDUFA2, NDUFA5, NDUFA6, NDUFA8, NDUFA9, NDUFAB1, NDUFAF2, NDUFAF3, NDUFAF4, NDUFAF6, NDUFAF7, NDUFB1, NDUFB10, NDUFB11, NDUFB3, NDUFB4, NDUFB5, NDUFB6, NDUFB9, NDUFS1, NDUFS2, NDUFS3, NDUFS5, NDUFS6, NDUFS7, NDUFS8, NDUFV1, NDUFV2, NECTIN2, NFS1, NFU1, NHP2, NIPBL, NIPSNAP1, NIPSNAP2, NIPSNAP3A, NME1, NME1-NME2, NME3, NNT, NOC2L, NOC4L, NOL9, NOLC1, NOM1, NOMO3, NONO, NOP2, NOP56, NOP58, NOP9, NPC2, NPEPPS, NPM1, NPM3, NRAS, NSDHL, NSF, NSUN2, NSUN5, NT5DC2, NUCB1, NUCB2, NUCLEOLIN, NUDC, NUDT21, NUMA1, NUP107, NUP133, NUP153, NUP155, NUP160, NUP188, NUP205, NUP210, NUP214, NUP35, NUP37, NUP43, NUP50, NUP54, NUP58, NUP62, NUP85, NUP88, NUP93, NUP98, NUSAP1, NXF1, OAT, OCIAD1, OGDH, OLA1, OPA1, OPA3, ORC2, ORC3, ORC5, OSBPL8, OSTC, OSTM1, OXA1L, OXCT1, OXNAD1, OXSM, OXSR1, P3H1, P4HA1, P4HA2, P4HB, PA2G4, PABPC1, PABPC4, PABPN1, PAF1, PAICS, PAM16, PARK7, PARP1, PARS2, PAXBP1, PAXX, PBRM1, PC, PCBP1, PCBP2, PCCB, PCK2, PCMT1, PCNA, PCYOX1, PCYOX1L, PDCD11, PDCD5, PDCD6, PDCD6IP, PDE12, PDF, PDHA1, PDHB, PDHX, PDIA3, PDIA4, PDIA5, PDIA6, PDS5A, PDS5B, PDXK, PEBP1, PEF1, PELP1, PEX11B, PEX14, PEX26, PFDN5, PFN1, PGAM1, PGAM5, PGD, PGK1, PGM2, PGRMC1, PGRMC2, PHB1, PHB2, PHF3, PHF5A, PHF6, PHGDH, PICALM, PIGK, PIGS, PIP4K2A, PITRM1, PKM, PKMYT1, PLD3, PLEC, PLIN2, PLIN3, PLOD1, PLOD3, PLP2, PLRG1, PMPCA, PMPCB, PNKP, PNN, PNPLA6, PNPT1, POFUT1, POFUT2, POGLUT2, POGLUT3, POLDIP3, POLG2, POLR1A, POLR1B, POLR1C, POLR1E, POLR1G, POLR2B, POLR2E, POLR2H, POLR2I, POLRMT, PON2, POR, PPA1, PPA2, PPHLN1, PPIA, PPIB, PPIC, PPID, PPIE, PPIF, PPIG, PPIH, PPIL1, PPOX, PPP1CA, PPP1CB, PPP1CC, PPP1R10, PPP2CA, PPP2R1A, PPP2R5D, PPT1, PQBP1, PRDX1, PRDX2, PRDX3, PRDX4, PRDX5, PRDX6, PREB, PRKAR2A, PRKCB, PRKCSH, PRKDC, PRMT3, PRMT5, PRORP, PRPF19, PRPF31, PRPF38A, PRPF38B, PRPF4, PRPF40A, PRPF6, PRPF8, PRPS1, PRRC2A, PRSS21, PSIP1, PSMA1, PSMA2, PSMA3, PSMA4, PSMA5, PSMA6, PSMA7, PSMB1, PSMB2, PSMB5, PSMC1, PSMC2, PSMC3, PSMC4, PSMC5, PSMC6, PSMD1, PSMD11, PSMD12, PSMD13, PSMD14, PSMD2, PSMD3, PSMD4, PSMD5, PSMD7, PSME3, PSPC1, PTBP1, PTBP3, PTCD3, PTDSS1, PTDSS2, PTGES2, PTGES3, PTGR3, PTMS, PTPMT1, PTPN1, PTRH2, PUF60, PUS1, PWP2, PXMP2, PYCR1, PYCR2, PYM1, QKI, QPCTL, QSOX2, RAB10, RAB11A, RAB11FIP1, RAB14, RAB18, RAB1A, RAB1B, RAB21, RAB27A, RAB2A, RAB5A, RAB5B, RAB5C, RAB6A, RAB6B, RAB7A, RAB8A, RAB8B, RAB9A, RABL3, RAC2, RACK1, RAD18, RAD21, RAD23B, RAD50, RAE1, RALA, RALB, RALY, RAN, RANBP1, RANBP2, RANGAP1, RAP1B, RAP2B, RAPH1, RARS2, RAVER1, RBBP4, RBBP6, RBBP7, RBFOX2, RBM10, RBM12B, RBM14, RBM15, RBM17, RBM19, RBM25, RBM27, RBM3, RBM39, RBM42, RBM45, RBM5, RBM6, RBM7, RBM8A, RBMX, RCC1, RCC1L, RCC2, RCN2, RCOR1, RDH10, RDH11, RDH13, RDH14, REEP5, REEP6, RER1, RETREG3, RFC1, RFC2, RFC4, RHAG, RHOA, RHOG, RHOT2, RIDA, RIF1, RINT1, RMDN1, RMDN3, RNF20, RNH1, RNPS1, RO60, RPA1, RPA2, RPL10, RPL10A, RPL11, RPL12, RPL13, RPL13A, RPL14, RPL15, RPL17, RPL18, RPL18A, RPL19, RPL22, RPL23, RPL23A, RPL24, RPL26, RPL27, RPL27A, RPL28, RPL29, RPL3, RPL30, RPL31, RPL32, RPL35, RPL35A, RPL36A, RPL38, RPL4, RPL5, RPL6, RPL7, RPL7A, RPL8, RPL9, RPLP0, RPLP1, RPLP2, RPN1, RPN2, RPP30, RPS10, RPS11, RPS12, RPS13, RPS14, RPS15, RPS15A, RPS16, RPS17, RPS18, RPS19, RPS2, RPS20, RPS21, RPS23, RPS24, RPS25, RPS26, RPS27, RPS27A, RPS28, RPS3, RPS3A, RPS4X, RPS5, RPS6, RPS7, RPS8, RPS9, RPSA, RRBP1, RRP1, RRP12, RRP1B, RTCB, RTN3, RTN4, RTN4IP1, RTRAF, RUSF1, RUVBL1, RUVBL2, S100A11, S100A6, S100P, SACM1L, SAFB, SAFB2, SAMM50, SAP130, SAP18, SAR1A, SARS2, SART1, SCAF11, SCAMP2, SCAMP3, SCARB2, SCCPDH, SCD, SCFD1, SCFD2, SCO1, SCP2, SCYL2, SDCBP, SDF2L1, SDF4, SDHA, SDHAF3, SDHB, SDHC, SDHD, SEC11A, SEC16A, SEC22B, SEC23B, SEC61A1, SEC61B, SEC62, SEC63, SEH1L, SEL1L, SELENOF, SELENOK, SEPTIN9, SERBP1, SERPINH1, SET, SF1, SF3A1, SF3A2, SF3A3, SF3B1, SF3B2, SF3B3, SF3B4, SF3B5, SF3B6, SFPQ, SFSWAP, SFXN1, SGPL1, SGTA, SHMT2, SIL1, SIN3A, SKIC8, SKP1, SLC16A1, SLC1A5, SLC25A1, SLC25A11, SLC25A12, SLC25A13, SLC25A17, SLC25A20, SLC25A21, SLC25A22, SLC25A24, SLC25A3, SLC25A32, SLC25A4, SLC25A42, SLC25A5, SLC25A6, SLC27A2, SLC27A4, SLC29A1, SLC2A1, SLC2A14, SLC33A1, SLC35B2, SLC35F6, SLC38A1, SLC38A2, SLC38A9, SLC39A11, SLC39A7, SLC3A2, SLC75A1, SLC7A5, SLIRP, SLTM, SMARCA4, SMARCA5, SMARCB1, SMARCC1, SMARCC2, SMARCD1, SMARCD2, SMARCE1, SMC1A, SMC3, SMC4, SMCHD1, SMDT1, SMNDC1, SMPD4, SMU1, SNAP23, SNAP29, SND1, SNRNP200, SNRNP27, SNRNP40, SNRNP70, SNRPA, SNRPA1, SNRPB, SNRPB2, SNRPC, SNRPD1, SNRPD2, SNRPD3, SNRPE, SNRPF, SNRPG, SNU13, SNW1, SOD1, SOD2, SON, SORT1, SPCS1, SPCS2, SPCS3, SPG21, SPIN4, SPN, SPNS1, SPR, SPRYD4, SPTBN1, SPTLC1, SPTLC2, SQLE, SREK1, SRI, SRP14, SRP19, SRP54, SRP68, SRP72, SRP9, SRPRA, SRPRB, SRRM1, SRRM2, SRRT, SRSF1, SRSF10, SRSF11, SRSF2, SRSF3, SRSF4, SRSF5, SRSF6, SRSF7, SRSF9, SSB, SSBP1, SSR1, SSR2, SSR3, SSR4, SSRP1, ST13, STAG2, STAR, STIM1, STING1, STIP1, STMN1, STOML2, STRBP, STT3A, STT3B, STX12, STX17, STX18, STX6, STX7, STXBP2, STXBP3, SUB1, SUCLG1, SUCLG2, SUGP2, SUMO3, SUN1, SUPT16H, SUPT5H, SUPV3L1, SURF1, SURF4, SYMPK, SYNCRIP, SYNGR2, TACO1, TAF15, TAF2, TAF5, TAGLN2, TALDO1, TAMM41, TARDBP, TARS1, TBL2, TBL3, TCERG1, TCF3, TCOF1, TCP1, TECR, TERF2IP, TEX10, TEX264, TFAM, TFB1M, TFB2M, TFCP2, TFIP11, TFR2, TFRC, TGFB1, TGOLN2, THEM6, THOC1, THOC2, THOC3, THOC5, THOC6, THOC7, THRAP3, THYN1, TIA1, TIAL1, TIMCC, TIMM13, TIMM17A, TIMM22, TIMM23, TIMM29, TIMM44, TIMM50, TIMM8A, TIMM8B, TIMM9, TIMMDC1, TIMP1, TK1, TKT, TLN1, TM9SF2, TM9SF3, TM9SF4, TMBIM1, TMC6, TMCO1, TMED1, TMED10, TMED2, TMED5, TMED7, TMED9, TMEM109, TMEM126A, TMEM14C, TMEM161A, TMEM165, TMEM167A, TMEM177, TMEM184C, TMEM205, TMEM209, TMEM214, TMEM222, TMEM33, TMEM38B, TMEM41A, TMEM41B, TMEM43, TMEM70, TMEM9, TMEM97, TMPO, TMT1A, TMUB1, TMX1, TMX2, TMX3, TNPO1, TNPO3, TOMM20, TOMM22, TOMM40, TOMM5, TOMM6, TOMM7, TOMM70, TOP1, TOP2A, TOP2B, TOR1A, TOR1AIP1, TOR1AIP2, TOR2A, TOR4A, TP53BP1, TPD52L2, TPI1, TPM4, TPP1, TPP2, TPR, TPST2, TPX2, TRA2A, TRA2B, TRABD, TRAM1, TRAP1, TRIM25, TRIM28, TRIM38, TRIM4, TRIP12, TRMT10C, TRMT1L, TRMT2A, TRPV2, TSFM, TSNAX, TST, TTC19, TUBA1B, TUBB, TUBB4A, TUBB4B, TUBG1, TUFM, TXN, TXN2, TXNDC12, TXNDC5, TXNL1, TXNL4A, U2AF1, U2AF2, U2SURP, UAP1, UBA1, UBA2, UBAC1, UBAP2L, UBE2G2, UBE2K, UBE2L3, UBQLN4, UBR4, UBR5, UBXN4, UCHL5, UFC1, UFL1, UFSP2, UGGT1, UHRF1, UNC13D, UNC45A, UPF1, UQCC1, UQCR10, UQCRB, UQCRC1, UQCRC2, UQCRFS1, UQCRH, UQCRQ, URB1, USE1, USP3, USP39, UTP14A, VAMP3, VAMP7, VAMP8, VAPA, VAPB, VARS1, VARS2, VAT1, VCL, VCP, VDAC1, VDAC2, VDAC3, VIM, VIRMA, VKORC1L1, VMA21, VMA22, VMP1, VPS35, VRK1, VTI1A, WARS1, WARS2, WBP11, WDR18, WDR3, WDR33, WDR36, WDR43, WDR5, WNK2, WTAP, XPC, XPO1, XPO5, XRCC5, XRCC6, YARS1, YARS2, YBX1, YIF1B, YIPF3, YIPF5, YME1L1, YTHDC1, YWHAB, YWHAE, YWHAG, YWHAQ, YWHAZ, ZC3H11A, ZC3H13, ZC3H15, ZC3H18, ZC3H4, ZC3HAV1, ZC3HC1, ZDHHC3, ZFP42, ZFR, ZMPSTE24, ZMYND8, ZNF207, ZNF326, ZNF346, ZNF638, ZW10
Column: 13046_2018_843_MOESM2_ESM.xlsx-Spectral_reference_library-prot-Gene_Name
Caption: The aim of this study was to evaluate if within the first **2**  Table S1. MS Data of Protein ID. (XLSX 2197 kb)

Genes (10): CSE1L, IPO9, KPNA2, KPNA3, KPNA4, KPNB1, NUP50, TNPO3, TPR, XPO5
Column: 13046_2018_Article_843.nxml--Gene_Name
Caption: members of the β-karyopherin family, are nucleocytoplasmic factors that mediate nuclear import of proteins [2**4**]  Proteins implicated in nuclear import/export identified by MS in K562cellsIPO5IPO7IPO9KPNA2KPNA4KPNA3KPNB1TNPO1TNPO3XPO1CSE1LXPO5TPRNUP50

Genes (233): ACADS, ACLY, ACP1, ACTB, ACTN4, ACTR1B, ADRM1, AHCY, AHSA1, AIMP1, ALDOA, ALDOC, ANP32A, ANP32B, API5, ARF1, ARG2, ARHGDIA, ARPC3, ATIC, BLMH, BLVRB, BTF3, CACYBP, CAD, CALM2, CAND1, CAP1, CAPZB, CCT2, CCT3, CCT4, CCT5, CCT6A, CCT7, CCT8, CDC37, CFL1, CKB, CLIC1, CNBP, COX17, COX6B1, CRKL, CSTB, CUTA, DARS1, DCTPP1, DDX39A, DDX39B, DDX6, DNAJA1, DRG1, EEF1A1, EEF1B2, EEF1D, EEF1G, EEF2, EIF1, EIF3A, EIF3C, EIF3F, EIF3M, EIF4A1, EIF4G1, EIF5A, EMC7, ENO1, EPPK1, EPRS1, ETF1, EZR, FASN, FASTKD2, FEN1, FERMT3, FKBP1A, FKBP3, FKBP4, FLNA, FLNB, FUBP1, G6PD, GAPDH, GART, GDI2, GLO1, GLRX3, GMPS, GOT1, GPI, GSTO1, GSTP1, HBG2, HBZ, HEMGN, HEXB, HPRT1, HSP90AB1, HSPA4, HSPB1, HSPH1, IARS1, IDH1, IMPDH2, IPO5, IPO7, IQGAP1, LCP1, LDHA, LDHB, LGALS1, LIMK2, LRRC47, MAPK1, MCM2, MCM3, MCM4, MCM5, MCM6, MCM7, MDH1, MIF, MPP1, MSN, MTPN, MYL4, MYL6, NACA, NAP1L1, NAP1L4, NASP, NME1-NME2, NUDC, OLA1, PA2G4, PAICS, PARK7, PCBP2, PDCD6IP, PFN1, PGAM1, PGD, PGK1, PGM2, PHGDH, PIP4K2A, PKM, PPA1, PPIA, PPID, PRDX1, PRDX2, PRDX6, PSMA1, PSMA2, PSMA3, PSMA4, PSMA5, PSMA6, PSMA7, PSMB1, PSMB2, PSMC1, PSMC2, PSMC3, PSMC5, PSMC6, PSMD1, PSMD11, PSMD12, PSMD13, PSMD14, PSMD2, PSMD3, PSMD5, PSMD7, PTGES3, RAN, RANBP1, RCC2, RPA2, SAR1A, SET, SGTA, SOD1, SSB, ST13, STAR, STIP1, STMN1, STXBP2, SUB1, SUMO3, TAGLN2, TALDO1, TCP1, TK1, TKT, TLN1, TNPO1, TPI1, TPM4, TRIM25, TSNAX, TST, TUBA1B, TUBB, TUBB4A, TUBB4B, TXN, TXNL1, UAP1, UBA1, UBAC1, UBAP2L, UBE2L3, UCHL5, VARS1, VCL, VIM, WARS1, XPO1, XPO5, XRCC5, XRCC6, YARS1, YWHAB, YWHAE, YWHAG, YWHAQ, YWHAZ, ZC3H15
Column: 13046_2018_843_MOESM6_ESM.xlsx-Dataset_Curcu-DownReg_Proteins-Name_of_dataset_Curcu-DownReg_Proteins; 13046_2018_843_MOESM6_ESM.xlsx-Dataset_Curcu-DownReg_Proteins-Unnamed_3; 13046_2018_843_MOESM3_ESM.xlsx-Curcu-DownRegProteins-Gene_Name
Caption: To depict the functional classes significantly modulated in K5**6**  Table S3. DownReg Proteins_FunRichGOterms. (XLSX 50 kb)

Paper: PMC6060558 (part 1 of 2)
